Paper: PMC12076193
Source: Rummagene, which extracts columns of genes from supplementary tables. Genes are given as human symbols even where the study used another organism, and not in the table's order.

Column: CAM4-14-e70964-s001.xlsx-Table_S1-Unnamed_2
Genes (17): YWHAQ RPS13 DHX9 YWHAZ MYH14 EIF2S1 SGTA CSTB TKT CCT4 GCN1 PSMC4 CALR S100P EIF4H YBX1 SEPTIN11

Column: CAM4-14-e70964-s001.xlsx-Table_S2-Unnamed_3
Genes (8): TKT EIF2S1 YWHAZ EIF4H CSTB S100P CALR YWHAQ
